Paper: PMC12385809
Source: Rummagene, which extracts columns of genes from supplementary tables. Genes are given as human symbols even where the study used another organism, and not in the table's order.

Column: genes-16-00915.nxml-Table_2-Gene
Genes (9): SGSH IDS GALNS GALC IDUA MAN2B1 ARSB SUMF1 MANBA
